Gene lists read by software from the paper's tables and supplementary files (Rummagene). Names were converted to human gene symbols, whatever the organism studied; row order is not kept.

Genes (10): APC ATM BLM CDKN2A MEN1 PTEN RB1 TP53 VHL WT1
Column: v1.xml-Table_5-ASSOCIATED_GENE

Paper: PMC4666597
